Paper: PMC11613873
Source: Rummagene, which extracts columns of genes from supplementary tables. Genes are given as human symbols even where the study used another organism, and not in the table's order.

Column: main.nxml-Table_5-Gene_with_Informative_Finding
Genes (12): BRCA1, CNBP, HNF1A, GBA1, DHCR7, ALPL, BRCA2, COL4A5, SERPINA1, PYGM, APC, HOXB13
